Paper: PMC11983455
Source: Rummagene, which extracts columns of genes from supplementary tables. Genes are given as human symbols even where the study used another organism, and not in the table's order.

Column: Table1.xlsx-Table_S2-Unnamed_6
Genes (45): HLA-DRA, CCR2, MNDA, MMP12, TLR3, PSMB9, IRF8, IL2RG, FCER1G, PLAAT4, CCL13, IL2RB, IRF1, CD1B, APOL6, SAMD9L, GBP4, CLEC12A, CD48, GZMA, EVI2A, SASH3, CD2, EPSTI1, EOMES, ADAMDEC1, CXCL10, GPR171, LCP2, CCL5, CD8A, GZMK, FCGR2B, SLC22A4, ALKAL2, GLYAT, STMN2, PDE4B, IL15, LCP1, CXCL9, EVI2B, CD1C, MICB, GZMB

Column: Table1.xlsx-Table_S4-Table_S4_The_top_50_biomarkers_in_each_cell_type
Genes (608): ERG, SHANK3, DEDD2, NPAS2, MUC15, DMKN, EPB41L3, SLC1A4, DKK2, GNG11, CASZ1, CDC42EP3, APBB1IP, UBC, RBM24, DUSP4, MYCT1, TROAP, HDC, CD3G, KRTDAP, SLC7A2, SERPINB1, HSPA1A, SLC39A8, HLA-DRB5, GMPR, IL4I1, SELENOK, ZC3H12D, S100A14, MUSTN1, HTATIP2, TFAP2C, CYP1B1, UHRF2, CDT1, FGF2, KCNE4, HACD1, GPR65, IFNG, NEURL1B, PAX3, CD2, ITGB8, ITGBL1, CHP2, SLURP2, RRAD, MKI67, SDR9C7, EMID1, BATF, EMB, ACSL4, JAML, LGI4, F10, S100A1, MT-CO2, CCT4, TBX2, RAB38, CDKN3, LAMA2, MFSD12, PIK3C2G, HSPD1, DDR1, SERPINH1, GJA4, SLC7A8, RASL11A, PLXNC1, CA12, HLA-DPA1, GTSE1, IKZF2, ZNF750, HSPA8, SMIM5, CD3D, ITK, SLC20A1, TFAP2A, RIPOR2, CD96, TNFRSF18, HSPH1, LYZ, TRPM1, HCST, RCAN3, CNN1, PCLAF, FOSL1, CLEC2D, NHERF2, TPSB2, OMD, H1-5, LY6D, COL6A6, WIPF1, ARHGDIB, AIF1L, SLC39A2, ITGB4, IQGAP2, CD83, CEP55, BACE2, DCT, IGFLR1, SNCA, NR2F2, ZNF749, BCL2A1, COL5A1, TPX2, GPX8, LAT, KIT, SPI1, UBE2C, GJB3, MND1, CYB561A3, UBE2T, EPHX3, HMCN1, PDGFA, COL17A1, ABCA6, AKR1C2, KLK11, ERBB3, C11orf96, COL3A1, TBX18, IL2RG, PPP1R13L, ZFAND2A, SEC62, CASP14, TPSAB1, FERMT1, MMP2, NUF2, SYTL3, GPR174, HLA-DPB1, SLC39A14, ACAP1, CD3E, KIF23, ENPEP, SOX18, BAG3, PI16, LCK, STX19, HES4, PTGFR, IL6, TLR2, SRL, MCTP1, FLT1, MXRA5, DLGAP5, ACOT7, S100A2, UGP2, CDH3, CD247, GSTA3, ZWINT, GNPTAB, VWF, TUBB2B, CCNB2, AADACL2, SLC7A11, MLANA, ECSCR, COXFA4L3, P2RY10, FMN1, HTRA1, LZTS1, SH2D1A, TYR, QPCT, GFPT2, CCL3, IL11RA, CD6, CCL14, HOXD10, PODXL, EREG, IL1RN, PLP1, RAC2, SPOCK2, SVEP1, DST, CFP, GRHL1, TYMS, ACTA2, SLC25A4, TYRP1, TYROBP, TACSTD2, PDLIM3, SERPINA1, SLF1, HLA-DQA2, TM4SF18, SDCBP2, SACK1B, CLDN5, LAMP3, DSG1, KNL1, TP63, FRZB, PTPRC, MFAP2, MYBL2, CMA1, HSPA1B, RAMP2, EFHD1, STK4, PECAM1, LY6G6C, PLN, CXCL16, BCL11B, MS4A7, SH3PXD2B, SOX10, CXCL12, CD48, SLC24A5, FOXC2, CD69, FAM25A, FGD6, VMO1, LAMB3, KLK8, ZDHHC9, MOK, SERPINE1, LSS, CACYBP, LGALS2, IL32, GCNT2, CCL5, ID4, SERPINE2, FST, CDC20, PIK3R1, CLMN, CD7, H3C2, TM4SF1, IL1B, NTM, CDH6, FGD5, PTPRF, COX17, C17orf58, ANGPT2, CSF2RA, TTC39C, MELK, SMYD3, ABCC9, LTC4S, RERGL, MPZL3, LMOD1, PDGFRL, PLAC9, ICOS, CDH11, CLCA4, CYCS, PDPN, MPZL2, CTLA4, ACKR1, MMP23B, KLHL23, ABCA8, MEDAG, LGALS7B, ITGAX, AVPR1A, OSMR, NICOL1, ASAH1, MMP9, SPINT1, PRMT9, SYNPO2, EDNRB, GPR143, CPE, FHL2, TAGAP, MCAM, KRT1, CKLF, OLFML1, PTPN22, VEPH1, PMEL, EPB41, IDO1, ADGRD1, KRT16, TOP2A, FAM180A, SFRP2, CD28, RASGRP1, EHF, OGN, RGS5, CIITA, BCAT1, ADGRL4, THEM5, DNAJC19, GLIS3, DSC1, KRT17, CLSPN, FKBP4, DSG3, DNAJB4, EVI2B, SPINK5, ACER1, PRG2, CHCHD6, TENT5C, PTGER4, CDCA8, PARP8, ISLR, PAK1, NOTCH3, BNIP3, MYH11, GATA2, CMSS1, KRT5, GPM6B, PDE3A, NFATC4, CCDC88C, PLEK, TLCD5, SMAP2, HMMR, RND1, CXCL1, ADRA2A, TSC22D3, NCAPG, RRM2, FOXM1, ESAM, NSG1, DSC3, IRF6, ZNF831, ALOX5AP, BUB1B, CENPM, PAPPA, GCSAML, CREB5, MECOM, CDCA5, SMC4, IFI30, ARHGAP18, SOX17, ASPM, ABL1, LARP6, NMU, MGAT4A, CALCRL, HLA-DQB1, ERN1, BICDL1, DOK2, CCNA2, COL1A1, EMCN, SELE, CDH13, GPR157, DSC2, FAP, RAD51AP1, SGO2, SMCHD1, TMEM119, MYL9, IL7R, CAMK4, SGK1, STXBP6, TWIST2, DIAPH3, KRT10, SESN3, KIFC1, DCLK1, CORO1A, GPRIN3, TSPAN33, H4C3, BIRC5, IL33R, GPR155, LST1, CD84, KCNK1, CDC42SE2, KRT2, FANCI, COL1A2, CXCL8, CLDN1, S100A9, CTSG, HSP90AA1, TK1, RGS2, GLT8D2, SORBS2, TMEM38B, MXRA8, ASPG, KRT14, LIF, SFXN1, KCNK7, IGFBP4, STMN2, THBS2, RDH12, IKZF1, PPP1R2, CHORDC1, MS4A2, HJURP, PRDX1, HLA-DQA1, LSAMP, RAPGEF5, MT-ND6, PDZK1IP1, RASSF5, KLK7, CALML5, CABLES1, GJB5, CXADR, RGS1, MTFP1, BBOX1, SLC2A1, DAPP1, CAPG, KYNU, LTB, SLC38A1, DRAM1, TIE1, AURKB, TINAGL1, CDH5, C2CD4B, DEPP1, AIF1, RALGAPA2, GAS1, MIA, FCER1G, SLC44A1, KDR, PKIA, AFAP1L1, MCOLN3, CENPF, GLUL, MITF, RBP7, GUCY1A1, PILRA, IVL, TSPYL2, PLVAP, ELN, MT1A, VASN, OSTM1, CD248, PYDC1, COL6A3, NCOR2, HPGDS, MYLK, AKR1C1, TPM2, MAD2L1, ZNF385D, SYNM, OLFML3, PPP2R5C, EML4, FTH1, TFAP2B, S100A8, IRX2, KRT15, LGALS3, CLMP, SHROOM4, DNAJA4, GPAT3, PTGES, LEPROTL1, CNOT6L, MLPH, TRAT1, CALB2, SFN, TESC, RUNX1T1, CDK1, ITGA2, IKZF3, RHOJ, CKAP2L, HLA-DRA, POSTN, HLA-DRB1, LIME1, FCGR2A, UBE2S, SSPN, GNG2, PATJ, DNAJB1, HPGD, RCAN1, EGFL7, PCDH18, BCAN, SARAF, SBSN, SERPINB5, PODN, COPZ2, CPA3, LMO2, CD52, ANK2, CAPN3, ADCY3, DUSP2, ROR2, STC1, CCR7, TAGLN, TIGIT, TGFB3, CEMIP2, GALC, PRR11, ESRP1, TNFAIP2, RAB25, VWA5A, HSPA6, ANLN, SLURP1, DENND2C, CLDND1, TNFAIP6, TNFRSF4

Column: Table1.xlsx-Table_S5-Table_S5_Drug_binding_pockets_information; Table1.xlsx-Table_S7-Table_S7_The_top_three_chemicals_with_the_highest_affinity_score_for_each_gene
Genes (12): IL2RB, CD8A, IL2RG, CD2, HLA-DRA, GZMK, PDE4B, LCP1, CD48, LCP2, GZMA, CCL5

Column: Table1.xlsx-Table_S6-Unnamed_3
Genes (16): EVI2A, CD8A, LCP2, EOMES, HLA-DRA, CD48, GPR171, PDE4B, LCP1, CCL5, GZMK, CD2, IL2RG, GZMA, EVI2B, IL2RB
